Paper: PMC13788132
Gene lists read by software from the paper's tables and supplementary files (Rummagene). Names were converted to human gene symbols, whatever the organism studied; row order is not kept.

Column: v1.xml-Table_1-GENE_SYMBOL
Genes (5): AKR1B10, CX3CL1, CYBA, IGFBP5, NPY

Column: 40203_2026_804_MOESM1_ESM.xlsx-CLZ-CEL-FLX-Unnamed_6
Genes (7): CXCL14, DCN, FGFR3, GALNT6, OLFM4, PEG3, RHOBTB3

Column: 40203_2026_804_MOESM1_ESM.xlsx-CLZ-CEL-LIT-CLONAZEPAM_CELECOXIB_LITHIUM
Genes (7): CX3CL1, DDX3Y, EIF1AY, KDM5D, KRT17, LYPD1, USP9Y

Column: 40203_2026_804_MOESM1_ESM.xlsx-CLZ-CEL-LIT-Unnamed_6
Genes (7): CA12, CEACAM5, COL4A6, JPT1, KRT81, LTF, SLC1A1

Column: 40203_2026_804_MOESM1_ESM.xlsx-CLZ-FLX-LIT-Unnamed_6
Genes (8): C1S, CTSZ, KRT14, KRT6A, NUP85, RBPMS, SERPINA3, SPRR1B

Column: 40203_2026_804_MOESM1_ESM.xlsx-CEL-FLX-LIT-CELECOXIB_FLUOXETINE_LITHIUM
Genes (7): AKR1B10, AZGP1, CARD10, GOLT1B, NPY, SOBP, TFF3

Column: 40203_2026_804_MOESM1_ESM.xlsx-CEL-FLX-LIT-Unnamed_6
Genes (7): CDC42EP3, CEP15, LEF1, NRN1, ODC1, SCG5, TNFSF10
